Paper: PMC12082292
Gene lists read by software from the paper's tables and supplementary files (Rummagene). Names were converted to human gene symbols, whatever the organism studied; row order is not kept.

Column: pbaf009_supplemental_file.docx-1-Unnamed_0
Genes (54): EZH1, SMAD4, ERCC2, PMS2, MSH6, ALK, AXIN1, NF1, CDKN2A, RET, RELN, DOCK9, BRCA2, NTRK1, CCNE1, DISP2, GSTP1, ZNF148, CYP2D6, KIT, POLE, SMARCA4, NF2, APC, FGFR1, JAK2, CDKN2B, EGFR, ROS1, KRAS, NRG3, ERBB2, CDH1, RBM10, DDX3X, MDC1, PPM1D, XRCC1, BRAF, GNAS, TIRAP, STK11, CYP1B1, TSHR, BRCA1, DPYD, CPAMD8, NRAS, KDM6B, DICER1, ATM, CHEK1, EPCAM, MUTYH
